Paper: PMC3394412
Gene lists read by software from the paper's tables and supplementary files (Rummagene). Names were converted to human gene symbols, whatever the organism studied; row order is not kept.

Column: 1471-2164-13-S4-S9-S1.docx-1-Gene
Caption: the gene and domain mutational landscapes of somatic mutations present in tumor samples from **1**  Additional file 1Contains supplementary tables S1 to S7 Table S1 – Mutation counts for breast cancer Table S2 – Shared significantly mutated genes in colon and breast cancer Table S3 – Shared significantly mutated domains in colon and breast cancer Table S4 – GO terms enriched in domains significantly mutated in colon cancer Table S5 - GO terms enriched in domains significantly mutated in breast cancer Table S6 – GO terms enriched in genes significantly mutated in colon cancer Table S7 - GO terms enriched in genes significantly mutated in breast cancer  Click here for file
Genes (7): BCL2L11, CELA1, DCAF4L2, H1-2, KRAS, SERTAD3, TP53

Column: 1471-2164-13-S4-S9-S2.xlsx-Sheet_1-Additional_file_2-_Top_genes_highly_mutated_in_colon_cancer_tumor_genomes
Caption: We adapted the local false discovery rate analysis from Efron et al. [**2**]  Additional file 2Top genes highly mutated in colon cancer tumor genomes Complete list of significantly mutated genes from the colon cancer set. Gene name, representative protein length, and number of mutations are listed  Click here for file
Genes (149): ACP1, ACVR1B, ADORA1, APC, ARHGAP36, ARPC5L, B4GALT3, BCL2L11, BMPR1B, BRAF, C1QTNF7, CACNG3, CCDC174, CD40LG, CELA1, CHRM2, CLDN17, CLEC4D, CLEC9A, CMSS1, CRYBB1, CSNK2B, CSRP1, CSRP2, CST9, DAOA, DCAF4L1, DCAF4L2, DCDC1, DKK4, DSEL, EVA1A, FAHD1, FAM133A, FBXO32, FBXW7, FGF1, FLRT2, FRG2C, FZD3, GALNT17, GCNT2, GKN2, GRID1, H1-2, HOXC13, HRC, IFNA2, IGF2BP1, IL21, IL3, IL4, ING4, ISCA2, ISCU, KDELR1, KRAS, KYNU, LDAF1, MAGEC2, MESD, MFAP5, MOB1B, MORN5, MRPL47, MS4A5, MYCT1, NMS, NRAS, NRG1, NYAP2, OR10A6, OR10J1, OR10S1, OR10X1, OR1N2, OR2G6, OR2L13, OR2M4, OR2W1, OR4A16, OR4C3, OR4X1, OR51A7, OR51I2, OR51V1, OR52A1, OR52A5, OR52N1, OR5AP2, OR5AS1, OR5T2, OR5V1, OR8B4, OR8K1, OR8U1, P2RY10, PCDH9, PCGF1, PCOLCE2, PI15, PIH1D2, PIP4P2, PLAC1, POP5, POU2AF2, PRSS37, PTN, REG1B, RHOC, RNASE2, RXFP4, SALL4, SERTAD3, SFT2D1, SGCG, SLC17A2, SLX4IP, SMAD4, SNAPC1, SNRNP27, SPAG8, ST8SIA2, ST8SIA4, TAS2R19, TAS2R30, TAS2R31, TAS2R43, TEX47, TGFBR1, TIMP3, TMEM217, TMEM42, TMEM50A, TOMM20L, TP53, TPD52L1, TPM2, TREM1, TRIM55, TRMT10A, TSPAN18, TUSC3, UBE2A, UBE2NL, WFDC8, YWHAB, ZFP3, ZNF565

Column: 1471-2164-13-S4-S9.nxml--Gene
Caption: Similar to the Wood et al. study [**2**]  Selected genes highly mutated in colon cancer tumor genomesAPCBRAFFBXW7KRASLOC440563NRASOR8U1TAS2R19TAS2R30TAS2R31TAS2R43TP53
Genes (11): APC, BRAF, FBXW7, KRAS, NRAS, OR8U1, TAS2R19, TAS2R30, TAS2R31, TAS2R43, TP53

Column: 1471-2164-13-S4-S9-S3.xlsx-Sheet_1-Additional_file_3_-_Top_genes_highly_mutated_in_breast_cancer_tumor_genomes
Caption: file 2, and 151 such genes in the breast cancer set (see Additional file **3**)  Additional file 3Top genes highly mutated in breast cancer tumor genomes Complete list of significantly mutated genes from the breast cancer set. Gene name, representative protein length, and number of mutations are listed  Click here for file
Genes (141): ACOT4, AK9, AKT1, ALDOA, ALG10B, AOAH, ARL8B, ASB10, ATXN3, BCL2L11, BCL6B, BID, BPHL, BSX, CBFB, CCND3, CD5L, CDKN1B, CELA1, CHI3L1, CIMIP2A, CIRBP, CPSF4, CRYGC, CTCF, CTLA4, CTU2, CYSLTR1, DCAF4L2, DEGS1, DHRS2, DLC1, DRC8, DRGX, EIF3I, EPDR1, FOXA1, FZR1, GATA3, GIMAP7, GPR32, GPR50, GPR84, H1-2, H1-5, H2BW1, HAND2, HLA-B, HLA-DRB1, INSIG2, KCNJ12, KIR2DS4, KLRC1, KRAS, KRTAP4-9, KRTAP9-2, KRTAP9-9, LIF, LYSMD3, MAGI1, MAGIX, MAP2K4, MAP3K1, MAP3K4, MAX, MED15, MEF2A, MEOX2, METTL23, METTL5, MYL12A, NANOS3, NCOA3, NR1H2, NUDT11, NUMBL, ODF1, OR10Q1, OR2F1, OR2G3, OR2L2, OR2T27, OR2T3, OR4C45, OR4D10, OR4L1, OR5H6, OR5I1, OR5P2, OR6K2, OR8H2, PDCD6, PGAP2, PIK3CA, PIK3R1, PNPLA3, POLR1D, POLR3GL, PPP1R1A, PQBP1, PRND, PRRX1, PTGDS, RAB36, RALY, REM1, RGS4, RPL14, RPS5, RUNX1, SERTAD3, SFRP1, SKIDA1, SNX3, SOX14, SRPRA, SSX3, STMN4, STXBP2, SULT1C3, TAS2R31, TBL1XR1, TBX3, TFPI2, TINAG, TMBIM4, TMIGD2, TP53, TPTE, TPTE2, UBXN11, VEZF1, VKORC1L1, WNT7A, WSCD2, ZFP36L1, ZFPL1, ZFYVE19, ZNF625, ZNF675, ZNF772
